Paper: PMC12311046
Gene lists read by software from the paper's tables and supplementary files (Rummagene). Names were converted to human gene symbols, whatever the organism studied; row order is not kept.

Column: 41598_2025_Article_97192.nxml-Table_2-A
Genes (6): COMMD4, CTSS, BCL2, FAS, TNF, BCL2A1

Column: 41598_2025_97192_MOESM1_ESM.docx-0-Table_S1_Human_Cell_Death_Pathway_PCR_array_genes_Qiagen_USA
Genes (88): COMMD4, BCL2L11, ATG12, MAPK8, DENND4A, ATG16L1, CASP7, ABL1, TXNL4B, IFNG, ATG7, DEFB1, CASP3, ATP6V1G2, XIAP, TNFRSF11B, BECN1, AKT1, CTSB, BIRC2, BIRC3, APP, CD40LG, GALNT5, CASP9, HPRT1, HTT, FASLG, PARP2, RAB25, IRGM, APAF1, GRB2, CD40, KCNIP1, SYCP2, ULK1, EIF5B, B2M, ACTB, BMF, CASP6, BCL2, PVR, IGF1R, HSPBAP1, CASP1, DFFA, RPLP0, NOL3, BAX, DNAAF19, FOXI1, TP53, PARP1, INS, FAS, S100A7A, GADD45A, SQSTM1, MCL1, JPH3, CASP2, ATG5, BCL2A1, TNFRSF10A, GAA, BCL2L1, DPYSL4, CFLAR, MACO1, ATG3, PIK3C3, TNF, RPS6KB1, ESR1, NFKB1, CTSS, C1orf159, IGF1, GAPDH, TNFRSF1A, SPATA2, CYLD, SNCA, MAP1LC3A, MAG, TRAF2

Column: 41598_2025_97192_MOESM1_ESM.docx-5-A
Genes (5): TNFRSF10A, BCL2A1, TNF, COMMD4, FAS

Column: 41598_2025_97192_MOESM1_ESM.docx-6-A
Genes (14): TNF, BCL2A1, MAG, FAS, XIAP, BCL2, CYLD, TRAF2, PVR, BIRC2, CASP3, COMMD4, CTSS, MAPK8
